Gene lists read by software from the paper's tables and supplementary files (Rummagene). Names were converted to human gene symbols, whatever the organism studied; row order is not kept.

Genes (90): SF3B3, TJP2, AGFG1, RBM27, H2AC21, RBM25, SEC23A, USP7, HNRNPF, UPF1, SEC24C, TMPO, UBAP2L, PCSK2, TKT, MYO6, HNRNPM, RAVER1, RBMXL1, SMARCC1, XRN2, SMARCD1, RBM10, ZNF638, GTF2F2, SLAIN2, RRM1, HNRNPA1, BICRA, TJP1, HNRNPK, GATAD2B, RBM12B, SNRPD1, IFI16, ADNP, DDX42, SF3B2, JPT1, ZC3H14, GNA13, CHD4, PCNP, MRE11, RBM14, SUGP2, HNRNPA2B1, CCNT1, JPT2, HELLS, PML, LUZP1, LASP1, GTF2F1, YLPM1, CLINT1, MTDH, BRD9, SYMPK, SMARCC2, PRPF3, RBM22, CPSF7, HNRNPA1L2, RBPJ, MPRIP, SNW1, SF1, GNAQ, RSL1D1, ZNF281, SUPT5H, FIP1L1, SF3B1, PABPC1, PABPC1L, XAB2, ZNF217, YAP1, DDX27, CHD5, RBM4, ANXA1, FOSL2, H2AC18, NUDT21, TPX2, DBP, HNRNPL, PRPF40A
Column: JVI.02049-20-s0002.xlsx-Ctrl_1_vs_Exp-Unnamed_2
Caption: Supplemental file 3

Genes (78): JPT1, GTF2F1, LASP1, HNRNPK, RAVER1, NUDT21, HELLS, ZNF638, ZNF217, PABPC3, NUDC, CPSF7, YAP1, RBM22, HNRNPA1, SMARCC2, MYO6, PABPC4, PABPC1, SUGP2, HNRNPL, KPNA3, TMPO, XRN2, FIP1L1, ZC3H14, YWHAG, DDX42, HNRNPA2B1, RBM27, SF3B2, ZNF281, YLPM1, JUNB, TJP2, CCNT1, HNRNPA1L2, BRD9, TJP1, UPF1, RBM14, SF1, MRE11, ADNP, RBPJ, RBM10, FOSL2, HNRNPF, PCNP, JPT2, SYMPK, TPM3, SF3B3, TKT, PABPC1L, GTF2F2, USP7, BICRA, TPX2, AGFG1, TAF15, CHD4, PML, PRPF3, SNW1, GATAD2B, SMARCD1, HNRNPA3, SNRPD1, SUPT5H, SMARCC1, ANXA1, UBAP2L, SF3B1, ILF3, XAB2, RBM25, IFI16
Column: JVI.02049-20-s0002.xlsx-Ctrl_2_vs_Exp-Unnamed_2
Caption: Supplemental file 3

Genes (278): AAK1, ASCC3, GSPT1, DDX47, PRRC2C, ZNF281, SRP54, MTCL1, AURKB, SYTL4, RANBP2, ANLN, CCN1, RPAP3, ILF2, MTDH, GTF2F1, RRM1, KIF2C, CCNT1, TLN1, GPX1, PRPH, GATAD2B, SEC24C, IGBP1, DBP, RANBP1, SEC23B, DBNL, BUD13, TAF15, NUP50, CHD4, PRRC2A, RRP1B, AP3D1, EIF4G2, SYNRG, LASP1, PRDX4, PRMT5, FUS, ATXN2L, ZNF217, POLR2B, SYAP1, CDK13, SPAG9, SH3PXD2B, SEC23A, ZNF638, NCEH1, SUGP2, AFTPH, JMJD1C, PSPC1, SNRNP200, RPA1, SNRPD1, DDX50, MLH1, GTF2I, LUZP1, RBM10, TCERG1, ADNP, GPATCH4, PPM1G, ZC3HAV1, EMD, HNRNPUL1, RBM27, ZFP91, TMPO, STAU1, INCENP, RSL1D1, MEF2D, CDCA2, HELLS, OGT, PPP6R3, SART1, HNRNPA1, SSRP1, SEC24A, AGFG1, SLAIN2, RBM12, NOP58, TDP2, SLTM, POP1, SEC16A, TACC2, PCSK1, NUFIP2, MRE11, STRAP, DDX42, YLPM1, PUM1, DPYSL2, MAP1B, NCLN, ATXN2, DPYSL3, USP10, C11orf58, G3BP1, POLR2A, IK, CEP170, HNRNPA2B1, PPP1R12A, SPATA2, GYS1, DHX35, DIDO1, KHDRBS1, CAPRIN1, THRAP3, CNOT1, MTA2, PMS1, HCFC1, EIF4B, BAIAP2, UPF1, CHD3, KIF4A, CDC5L, SAFB, SUB1, ZC3H14, SNW1, AP2A1, DIMT1, RPS6KA1, GTF2F2, EDC3, GMDS, EFHD2, IFI16, NOL6, H4C1, HDAC2, RBM17, KLF5, KIF4B, LSM12, MARK2, EXOC4, CCDC6, KIF23, H2AC18, CREBBP, HMCES, MPRIP, TJP1, TKT, UBAP2L, NUDC, PAK2, CMTR1, SAFB2, TPX2, DBN1, EFTUD2, RECQL, CCAR1, RP9, UBAP2, TFG, PAF1, PPP6R1, PRPF40A, NUCLEOLIN, PUF60, AGO2, SEC24D, PGAM5, JUNB, AHNAK2, STIM1, PRKCA, SYNCRIP, JPT2, JPT1, ZC3H3, RPRD1B, MGA, ASAP1, RPL18A, EWSR1, TES, PRPF3, MKI67, CHD5, PINX1, USP7, SRP72, CHERP, SF3A1, TSLIG3A, SF1, G6PD, WRNIP1, RBMXL1, TSG101, NCOR2, PARP1, SON, RPRD2, RBMX, CDC73, PAWR, LMNA, TOX4, CYLD, CTR9, RBM12B, HEXIM1, TMOD3, ZNF148, SMCHD1, CEP131, RTF1, CNOT12, RTRAF, MYO1B, NCKAP1, AHNAK, PPP1R10, PCNP, LIMA1, EPB41L2, EXOSC10, EBNA1BP2, BCLAF1, XAB2, PAICS, RAI14, CTNND1, KANK1, DGKZ, CTTN, TJP2, ILF3, RBM22, SF3B3, TCOF1, MAP4, MYO1E, YAP1, DUT, EIF5B, SUPT5H, PEG10, TPR, STK3, SEC31A, ELOA, SF3B1, ZFR, TP53BP1, DHX38, SYMPK, MYO6, CFDP1, TNS3, SART3, SRFBP1, FOSL2, U2SURP, LMCD1, SF3B2
Column: JVI.02049-20-s0001.xlsx-Ctrl_1_vs_Exp-Unnamed_2
Caption: Supplemental file 3

Genes (254): CSDE1, XRCC5, HCFC1, CTBP2, CDK13, TPR, CTTN, VAPA, NCOR2, TLN1, ZC3H14, RBM27, POLD1, TJP2, EDC3, PPM1G, MKI67, SSRP1, DDX18, PPP1R10, MCM7, BAIAP2, G6PD, GATAD2B, CYLD, PAICS, DDX50, SPTBN1, INCENP, ZNF638, SRFBP1, ADNP, EIF4G2, MAP1B, TCOF1, TACC2, KANK1, RBM17, EXOC4, TIMM50, POLR2A, HELLS, PINX1, NCKAP1, NUCLEOLIN, IK, RUVBL2, PUF60, XAB2, RANBP2, NCLN, IGBP1, CNOT12, SART3, FIP1L1, SUGP2, NAT10, CHD5, PPP6R1, ILF2, HNRNPUL1, ZFR, TES, UBAP2, ZNF217, SF3B2, ANLN, DBN1, LASP1, RECQL, STIM1, ABCD3, CHD4, G3BP2, UBAP2L, GMDS, SART1, PCNP, IPO5, SERBP1, GTF2F2, LIMA1, PRKACA, PRRC2A, YAP1, RBM10, NUP153, KIF23, NUP98, HEXIM1, SH3PXD2B, TP53BP1, DHX38, LSM12, SF3B3, ZNF148, GSTK1, THRAP3, EFHD2, AHNAK2, ANXA1, PPP6R3, CDC73, CTR9, G3BP1, BCLAF1, DIMT1, SNRPD1, PDIA3, PSPC1, DDX42, ADAR, OGT, TKT, GATAD2A, LUZP1, MGA, AAK1, SPATA2, SYNCRIP, PHF6, ILF3, PRPF40A, MLH1, JMJD1C, USP7, ZC3H3, SPART, U2SURP, LARP1, WRNIP1, NUSAP1, LYPLA2, DPYSL3, CNOT1, DDX46, KPNA4, ELOA, FOSL2, RPS6KA3, PAK2, RPAP3, HSPH1, SYNRG, NPM1, SPAG9, AURKB, SUPT16H, KIF4A, SGPL1, MAP4, PRRC2C, CPSF7, PSME3, ASAP1, HNRNPA2B1, MYO6, NOL6, CHERP, TRIM25, CCAR1, DIDO1, KLF5, DBNL, SUPT5H, SRP54, SYAP1, UPF1, PAF1, EPB41L2, MCM6, POLR2B, MRE11, GYS1, SON, NUDC, DPYSL2, XPOT, CFDP1, RPS6KA1, GPATCH4, C11orf58, TMOD3, GPX1, JPT1, MAGED2, NUP50, XPO1, CDC5L, DGKZ, RPA1, SYMPK, PEG10, CHD3, MEF2D, SNW1, RPRD2, TSG101, ZNF281, CCAR2, SF3B1, CREBBP, SNRNP200, CMTR1, SYTL4, IFI16, GTF2F1, PRPF3, HNRNPA1, MTDH, SF1, CTNND1, SUB1, AGFG1, KPNA3, SMCHD1, RANBP1, TPX2, AFTPH, RPRD1B, PPP1R12A, KIF2C, RBM22, JUNB, KIF4B, STK3, MTREX, ATXN2, YLPM1, RBMXL1, CDCA2, GTF2I, RTF1, TOX4, TCERG1, PMS1, BUD13, ASCC3, JPT2, DHX35, HDAC2, MTCL1, PAWR, CCNT1, ZFP91, HMCES, MTA2, PRMT5, AGO2, CEP170, TDP2, AP3D1, EXOSC10, EIF4B
Column: JVI.02049-20-s0001.xlsx-Ctrl_2_vs_Exp-Unnamed_2
Caption: Supplemental file 3

Paper: PMC8104114
